Paper: PMC12402468
Gene lists read by software from the paper's tables and supplementary files (Rummagene). Names were converted to human gene symbols, whatever the organism studied; row order is not kept.

Column: 41598_2025_17992_MOESM1_ESM.docx-0-Gene
Genes (8): FABP12, FABP3, FABP4, FABP2, FABP5, FABP1, FABP7, FABP6
